Paper: PMC6690078
Gene lists read by software from the paper's tables and supplementary files (Rummagene). Names were converted to human gene symbols, whatever the organism studied; row order is not kept.

Column: JBM-105-707-s001.docx-0-Protein
Caption: Supporting Information  Click here for additional data file
Genes (15): ADAMTS5, ACAN, SDHA, CASP3, COL2A1, HPRT1, CCND1, COL1A1, CAV1, GAPDH, RPS19, TIMP1, BAX, BCL2, MMP13
